Paper: PMC13737051
Source: Rummagene, which extracts columns of genes from supplementary tables. Genes are given as human symbols even where the study used another organism, and not in the table's order.

Column: 12276_2026_1868_MOESM2_ESM.xlsx-Supplementary_Table_1-Unnamed_2
Genes (1397): PTGFRN, RNASE6, PTGR1, ANTXR2, GUSB, TREML2, FBP1, CALM3, NAPRT, IL33R, IL6ST, BCAM, AHSP, MBL2, GPX3, SIGLEC14, ACO2, APOE, CD59, UBE2NL, LRP11, ANPEP, GCLM, PTPRC, MAT2A, SFTPD, CFH, SOD3, RPIA, TCN2, TGFB1, RAD23B, PLIN3, NAGLU, COL11A2, CD99, LRP1, GDA, CDH1, CPVL, EPHA1, PCDH9, PSMA2, FH, HPX, DDR1, ADGRL4, OGN, GBP1, LAP3, MYDGF, CDC42BPG, NPTXR, PARVB, GLCE, CNTN3, LRRN1, ITGB1, LILRB1, RNASE1, MXRA8, GOLIM4, TNFRSF12A, KLKB1, SERPINF1, BTD, CADM3, MYH7, MATN2, SHBG, RAB10, ALDH9A1, MYL6, TXN, PRKCSH, PDCD1LG2, LRRC25, C1QB, ELANE, CTSC, BPGM, KLK6, CAVIN2, RAB6A, LDHC, ENDOD1, GALNT6, ARF3, RAB1A, ST14, SEMA3G, PPIA, CST6, MASP1, HMCN1, DDI2, TMEM132A, UMOD, C16orf89, MSN, PHPT1, AK1, ERBB3, AMBP, FLNC, ART4, CD14, PYGL, SEMA3F, XYLT2, CTRB1, SORT1, FAM20A, PCDH12, PTPA, ADD2, PSAP, DIAPH1, MMP14, JAG1, FBLN5, SRGN, MMP3, CD300LG, NID2, H6PD, PSMB4, MFAP5, IDH1, THOP1, NRXN3, TAGLN2, CADM1, CDA, P4HB, SPARC, CCL16, FMOD, SERPINA7, ST6GALNAC1, MYCT1, TTN, ANGPTL4, BLVRB, PCSK1N, OAF, PGA4, NID1, VIM, F12, SPINT1, COL12A1, ACTN4, ASGR2, COL3A1, DNAJC3, RCN1, CD55, ANGPTL3, HLA-DQB1, EEF1A1, GPT, ADH1C, C4BPA, ENO1, CNDP1, HBG1, COL4A5, MMP8, PEAR1, PILRA, PMEL, CFHR4, SAA4, HSPA1B, ARSG, CES2, LXN, PSME1, HINT1, CANT1, CCL5, DDT, CDHR5, HNRNPCL2, ATP6AP2, SAA2, HSPB1, COLEC12, RDX, AHSG, CAST, CDON, CD276, FCMR, DKK3, GRHPR, CSF2RA, EHD3, NOTCH2, RNH1, GP1BA, OTC, RAB7A, ABI3BP, TPI1, ARHGDIB, ALDOA, ILF2, MASP2, COL4A2, CD163, GDI1, SLC39A10, JAML, MYOM3, MMRN1, CRISPLD2, LPA, EIF5A, GLRX, IL1R2, LGALS3, PLA2G12B, H3C1, C3orf85, CAP1, MGAT2, VCAN, AHNAK, LMNB1, S100A10, ADA, REG3A, MMP1, DPEP1, ROBO4, GSTO1, FCGR3A, GINM1, MAN2A1, DAG1, SERPING1, FAM184A, TF, PRF1, RETN, REG1A, CFL1, FERMT3, SH3BGRL2, COL6A1, CA4, RANBP1, TSKU, DCXR, NRXN1, CLEC11A, CPD, GKN1, FCGR3B, LMNA, SPON2, LYZ, COL18A1, VMO1, GPD1, HSPA13, PDIA4, HTRA1, ATRN, KNG1, NHLRC3, ADAMTS8, NEFM, IGF2R, ITGB2, CLC, GPNMB, FCGR2A, CALR, CD248, CHL1, ITIH1, PVR, BMP1, PPT1, CETP, FREM2, CHIT1, CST3, ME1, HPSE, NIPBL, CORO1A, LTBP4, FUCA1, FKBP1A, UBE2L3, MARCO, HPD, NPTX1, ENPP2, MIF, RPS27A, C8A, HSPA2, SEMA4B, ACAN, ERVMER34-1, FN1, CREG1, TNFSF13B, ISLR, PRG4, FCN1, DPP3, OLFM1, CD1C, C1QC, ADGRA3, ITGA7, APOC1, UPB1, PTPRD, ANXA2, IGFALS, SERPINA12, MANF, LAMP1, AMY2A, SELENBP1, DCBLD2, PRL, ARHGDIA, IGDCC4, HSD11B1, MDH2, GGCT, HLA-DPA1, CHGA, PKD1, WARS1, NME3, PSMB7, ADGRG2, ICOSLG, SERPIND1, TGFBR3, SVEP1, ADH1A, LSR, SCARA5, HMBS, SMPDL3B, VASP, CDH16, MEGF8, MMP9, MGP, C1orf56, CPS1, CSRP1, FDPS, CRHBP, EZR, RAB1B, AFM, PEBP1, NEO1, IL6R, LYPD3, OLFM4, TYMP, ITIH4, ASL, ILF3, SLITRK3, FGL2, CAPNS1, FAP, AEBP1, CR2, S100P, PROC, INHBE, PRAP1, HEBP1, CDH13, CPQ, NPNT, CHRD, VEGFC, DDAH2, TNC, IHH, C4A, SDF4, FGFBP2, RAP1B, YWHAZ, ASAH1, GP5, PAMR1, FAM184B, SPARCL1, FGB, LILRB3, CCN5, SOD2, C3, LTBP1, LCP1, CES1, MACO1, MED30, LIPG, PPBP, NT5E, ITM2B, PDGFC, NTM, LMAN2, GSS, GALNT2, BASP1, PTPRF, APOM, UGGT1, LRG1, HAGH, COL14A1, ZG16, F7, ITGA5, GLO1, DSG2, SERPINI1, CTSZ, ANXA3, DEFA1, H2AX, ANGPTL8, CMPK1, SPINK5, CRELD1, DPEP2, MDH1, GXYLT1, FAT4, HAVCR2, PZP, CRP, PRDX2, CLCA4, TFR2, C5, GALNT1, SELE, IGFBP7, B4GALT1, STAB1, DCBLD1, IL13RA1, RTN4R, ACTB, TUBA4A, PODN, SH3PXD2A, TEK, ACE, DCN, F2, PSMA4, HSPA4, EPHA7, PSAT1, NFASC, ADIPOQ, TFPI, DCHS1, GLOD4, OIT3, NCAM1, PI16, ITGAM, CA6, LECT2, GALNT4, EPHA4, ERAP2, REG1B, EEF2, RELN, NPTX2, PTX3, VNN1, APOA4, AGRN, CES3, COLGALT1, PAM, EFNB1, COL15A1, NENF, LOXL3, EMILIN1, LEPR, CPB1, PDIA6, HEBP2, OPCML, BSG, CPXM1, VASN, GLUL, SERPINB6, RSU1, CDH2, EGFR, CRTAC1, IDS, HSP90B1, CA1, ARPC2, CAPN1, TMSB4X, PAPLN, CBR1, PLA2G15, PSMD2, TMEM132C, MXRA5, SEMA4C, ACYP1, PKDCC, PLXND1, LILRA3, GPC1, ECM2, TIMP1, CLN5, RARRES2, VWF, YWHAB, CSF1R, GNAS, TRHDE, C9, ASS1, GGH, CHI3L1, ITGA2B, HRG, CPA1, SERPINA5, APOBR, SLPI, PGLYRP1, CDH11, YWHAH, EXT1, HBD, PM20D1, NUCB1, C6orf120, NEDD8, PSMA6, CHAD, MYH9, LAMB1, APMAP, RAB11B, HPCAL1, CNTN6, CAMP, RALB, MAN2A2, SERPINA10, MB, NELL2, MEGF10, AMY2B, SELL, AGR3, PARK7, NRCAM, SPTA1, SRI, AKR1A1, PLXNB1, VAT1, NPC2, DPP7, ITGB3, ATF6B, PTPRM, S100A12, THBS1, BLVRA, STIP1, HEG1, SLC2A1, AZGP1, ADH5, CYCS, FAM3C, ADAMTSL4, PCDH18, KIT, TTR, EPB41, APOA1, NUCB2, PLS3, SDK2, PSMA1, OSMR, PSMB6, GRN, ARSA, CFHR3, ADAMDEC1, PF4, PGD, ECI1, COL5A1, BLMH, EFEMP1, PDCD6IP, XPNPEP2, NAGA, NRP2, S100A6, CLEC3B, SORL1, NECTIN1, SCG3, ERBB2, DKK1, HP, CHRDL1, ARF4, B2M, CPB2, QDPR, SHH, OTUB1, DSC2, ITLN1, ROR1, SCGB3A1, APLP1, AMOTL1, MRC1, SEMA7A, CHRDL2, SLC4A1, AZU1, CYTL1, ST3GAL6, RAB14, APOA2, ITGA2, ADAM9, GBE1, BOD1L1, SERPINA6, HPR, SEMA4A, GP6, STC2, ITIH5, HK3, C1QTNF5, EPDR1, CD33, MPO, FGFR4, TIE1, IGFBP6, B4GAT1, NIF3L1, PTPRB, LBP, TAGLN, NAGPA, PSMB2, IGFBP5, CCT8, DPYSL2, PSMB5, EPHB4, SKAP2, PGM1, APCS, SDCBP, PKHD1L1, GBA1, SIRPA, CHI3L2, ALCAM, APOD, PDGFD, HBG2, CNTN1, EPX, PDIA3, PLG, CDH19, B3GNT2, SMPDL3A, GALNT7, FABP4, NIBAN1, GNB1, PLOD3, THBS2, C1QA, CCL15, CANX, LYVE1, SORD, HYOU1, MSTN, LAMA5, LGALSL, SNED1, GABARAPL2, HABP2, PLA2G7, ALDOC, SPP1, CPA2, NCAN, KLK1, NPEPPS, PTGDS, CTSF, FABP5, ATP6AP1, SOD1, MGAT1, NME2, DMKN, FABP6, WDR1, TKFC, HLA-DRA, GNS, PSMB10, ITIH2, TUBB, TPT1, NCSTN, GGT5, ARPC3, LGALS3BP, PCOLCE2, GALNT10, RTN4RL2, GALNT5, GOLM2, DCD, RGS10, CFHR2, GP1BB, ADGRE5, ANGPTL6, IGFBP2, CA3, SEMA3B, UBE2V2, DNAJB11, F8, PLEK, CD177, TGFBI, VEGFD, MAN1C1, BMP10, CR1, ROBO1, IGFBP4, SERPINA11, CLIC4, COL1A2, ATP1B1, AHCY, CKM, H1-3, H4C1, CD9, ADAMTSL2, ACAT2, MRC2, ARPC4, HPRT1, MLEC, HGFAC, SERPINC1, SELENOP, CSPG4, ICAM3, L1CAM, APOB, PPM1A, PTPRK, HMCN2, CSF1, KRT4, ITLN2, COMP, TXNDC5, GSTP1, THBS3, COTL1, CFD, MST1, PRELP, CSTB, TBCA, HSPA5, HBB, LASP1, FABP3, PDGFB, EFNB2, RNPEP, MEGF9, F10, GGT7, C8B, VWA1, HSPB6, TNFRSF21, PRPS1, HLA-DRB1, CNN2, ANGPT1, CFHR1, AKR1B1, CDH23, FGFR1, LEP, C1S, TALDO1, GASK1A, PRSS2, ANGPT2, KCTD12, CFP, ITGA11, APOF, BPIFB1, DBH, IGFBP1, PGAM1, PCBD1, NRP1, PLTP, EEF1G, ALPL, PLXNC1, LTA4H, CAPN2, HLA-DRB5, IGFBP3, KPLCE, ENPP7, TKT, DYNLL1, MAN1A2, PRDX6, C4B, ANK1, SERPINE1, PON3, GAS6, VSIG4, JCHAIN, FGL1, ADA2, ADH4, PRG2, B4GALT3, ASAH2, RAB6B, FBLN7, FSTL1, APOH, APOC3, PTPRJ, BCHE, ARPC5, OLFML1, ESAM, MAN2B2, ZC4H2, ERAP1, PON2, MADCAM1, TPM2, MMP19, ABAT, MFAP4, CEACAM1, AMDHD1, PLD4, MCAM, ENO2, ADGRD1, DNAH5, PDLIM1, FBLN2, HEXB, MMP7, ALDH1A1, MYOC, CACNA2D3, DNASE1, ERP44, HSPG2, PSMB3, NQO2, LCN2, MSLN, LZIC, STOM, ACP5, IGF1, SEZ6L2, MMP2, PLXNA2, TYRO3, ITGA6, CALU, DBI, MARCKS, NDRG2, COL1A1, ATF6, ITGA9, CD81, GLUD1, NTRK2, SIRPB1, PEPD, HEXA, CCN2, PECAM1, CAPZA1, F13A1, APLP2, MINPP1, VTN, TCN1, DCPH1, ENPP1, ST6GAL1, SLURP1, RAD23A, PTPRG, DPYD, MAN1B1, APEH, GHR, ARSL, HYAL1, CHGB, NOTCH1, ORM2, RAN, TXNRD1, MGAT4B, CD209, PODXL, CP, FETUB, LGMN, SNCA, GNPTG, PYCARD, ST8SIA4, C1QTNF3, BIN2, SPP2, FHL1, CBLN4, EXT2, CCL18, PRDX4, NOMO2, CILP, APOC2, FTH1, G6PD, VCP, DPM3, CILP2, FLT4, FLNA, SERPINA3, MMRN2, PSMB8, CST4, CNTFR, LRRN4, THBS4, PCOLCE, OMD, TPM4, QPCT, CPN2, PLXDC1, CTBS, LOXL1, FCAMR, LCAT, YWHAE, MANSC1, MAPRE2, PFN1, C7, CLEC1B, LSP1, COL6A6, GAA, ICAM2, TXNL1, BHMT, CD58, C2, B3GNT7, CA2, HLA-B, MEP1A, CAPG, GANAB, CHST15, ST13, LILRB5, MIA3, ANTXR1, FCN3, SSC5D, COLEC10, C1R, PROS1, CPM, CD5L, ILK, SCGB1A1, INSR, LDLR, TPM3, SERPINA4, YWHAQ, FGA, PCSK9, NOTCH3, ANXA1, PON1, S100A4, STAB2, GM2A, CAT, ALAD, ACTC1, CNTN4, FAM20B, EXTL2, H2BC12, OLFML3, PCSK6, GAPDH, FAH, LIPC, BGN, CPN1, EIF4G3, DLD, GCLC, MET, CLCA1, IL1RAP, S100A11, AMIGO2, NBL1, CDC42, CTSS, TLN1, COL6A2, NIT2, PLXDC2, BST1, CEMIP, TGOLN2, LMAN1, PXDN, PGLYRP2, ADGRG6, PLA1A, ALDOB, SBSN, NDST1, GDI2, ANGPTL2, HSP90AA1, CTSL, CACNA2D1, ASPN, NECTIN3, STX7, GDF2, RNASET2, SEMA4D, HBA1, UBE2V1, ICAM1, ADH1B, CDH5, CRISP3, LTBP2, CD93, PLXNA1, CCL14, PPP1R7, VNN2, PPIB, ANG, ITIH3, CDH6, TINAG, ACO1, HMOX1, KIAA1549, CBLN1, LILRB2, UBA1, BOC, SERPINA1, PABPC1, RBP2, PRSS8, CFI, IGF2, SELP, SAR1B, FCN2, KIAA0319L, R3HDM1, FSCN1, SFTPA2, NPPA, PEBP4, MAPK14, CD109, TNFAIP6, CHST3, GSR, CYP27C1, SUSD2, SDK1, QSOX2, GLG1, TBX10, SPON1, PKM, HSPA8, SERPINF2, CRLF3, PRSS1, SERPINB1, USP14, GSTA1, FCGRT, FGFR3, ADAM15, FBLN1, ACY1, PPIC, SLC38A10, QSOX1, ECM1, F13B, HEPH, CTSB, RPL13, ADAMTS13, OSCAR, CEACAM6, F5, CYRIB, LDHA, ENPEP, CLU, TMOD3, ASPH, LAMB2, NAXE, RAB39A, SH3BGRL, LILRA2, PSMA3, HLA-C, LAMC1, RBP4, PSMA5, LAMP2, LTF, CTSH, FTL, GGT1, FBN1, MAPRE1, RNASE4, YWHAG, TIMP2, PCDH1, TFRC, LGALS1, IL7R, ENTPD5, CAPZB, POSTN, HNRNPR, MERTK, GC, NECTIN2, GFRA2, ACTR3, LRRC15, PSMB1, ACTN1, F9, TOR3A, FOLR2, CDH17, LRRC4B, MUC1, SIL1, FUCA2, COL6A3, SPN, NEGR1, C1RL, LSAMP, GMFG, FAM20C, INHBC, CACNA2D2, MAPK1, GALNS, PGK1, CALD1, MAN1A1, UGP2, FAT1, VCAM1, PTPRS, PRDX1, PNP, ENG, AXL, FABP1, AOC3, CD84, AKR1C2, CUTA, CXCL12, ORM1, C4BPB, PDGFRB, LAMA2, GYPA, TPP1, APOL1, LDHB, CXCL5, GRB2, IL1R1, C6, CRELD2, MELTF, CHID1, VCL, SEMA6D, MOGS, CHST11, TIMD4, LAMA3, C8G, RAB5C, SPTB, GOT1, ITGA1, CYB5A, CLSTN1, SIAE, TNXB, CTSG, A2M, PTK7, HLA-A, PRCP, FCRL5, SAA1, F11, MAN2B1, LUM, OLFM2, TNN, PSMA7, APOC4, PSME2, GCA, SECTM1, RECK, CAMK2B, PCYOX1, PMFBP1, TPSB2, AKAP12, PROZ, CD44, SEZ6L, COLEC11, APP, ST8SIA6, PLXNB2, AGA, APOA5, SMPD1, MGAT5, TCP1, HEPACAM2, SERPINE2, AGT, SFTPB, SIRPB2, CD48, PCK2, CTSA, ART3, FGG, ITGAL, TUBB1, KDR, POMGNT1, CCDC126, CRYZ, EFEMP2, CD53, SLC3A2, GOLM1, ECE1, GUCA2A, PF4V1, PDGFA, GSN, DNER, GLIPR2, PCMT1, MANBA, TREML1, LY96, ACTR2, TREH, PCDHGC3, A1BG, ABHD14B, DPP4, B3GNT8, PROCR, PLOD1, PNLIP, NCAM2, CD34, LPL, MTPN, ADGRF5, GLDN, MPST, GPLD1, PTPRZ1, GPI, SH3BGRL3, FCGBP, CFHR5, BPNT2, POFUT4, SUSD5, CFB, MME, ENO3, CDHR2
